Paper: PMC12591306
Gene lists read by software from the paper's tables and supplementary files (Rummagene). Names were converted to human gene symbols, whatever the organism studied; row order is not kept.

Column: MOL2-19-3079-s001.docx-0-ABL1
Genes (19): AKT1 ASXL1 ASXL2 ATM ATRX BCOR BCORL1 BRAF BRCC3 CALR CBL CBLB CBLC CCND2 CDKN2A CEBPA CHD4 CNOT3 CREBBP

Column: MOL2-19-3079-s001.docx-0-CSF3R
Genes (19): CUX1 DDX41 DHX15 DNM2 DNMT3A EP300 ETV6 EZH2 FBXW7 FLT3 GATA1 GATA2 GATA3 GIGYF2 GNAS GNB1 HDAC7 HRAS IDH1

Column: MOL2-19-3079-s001.docx-0-IDH2
Genes (19): IKZF1 JAK1 JAK2 JAK3 KDM6A KIT KMT2A KRAS MED12 MPL MYC MYD88 NF1 NOTCH1 NPM1 NRAS NSD1 PAX5 PDGFRA

Column: MOL2-19-3079-s001.docx-0-PHF6
Genes (19): PIK3CA PIK3CD PIK3R1 PPM1D PPP4C PTEN PTPN11 RAD21 RIT1 RUNX1 SETBP1 SETD2 SF3B1 SH2B3 SMARCA2 SMC1A SMC3 SPI1 SRSF2

Column: MOL2-19-3079-s001.docx-0-STAG2
Genes (12): NSD2 STAT3 STAT5B TERT TET2 TP53 TRIM24 TRRAP U2AF1 USP7 WT1 ZRSR2

Column: MOL2-19-3079-s001.docx-1-Gene
Genes (7): ASXL1 CBL DNMT3A PPM1D RAD21 TET2 TP53

Column: MOL2-19-3079-s001.docx-3-Gene; MOL2-19-3079-s001.docx-4-Gene
Genes (13): ASXL1 ATM CBL DNMT3A FBXW7 GNAS GNB1 PPM1D RAD21 RUNX1 SH2B3 TET2 TP53
